Paper: PMC5517520 (part 49 of 64)
Source: Rummagene, which extracts columns of genes from supplementary tables. Genes are given as human symbols even where the study used another organism, and not in the table's order.

Column: 41598_2017_5960_MOESM3_ESM.xlsx-Supplementary_Table_3-Unnamed_65
Caption: kinase substrates from PhosphoSitePlus6, we generated high, medium and low stringency consensus motifs for **3**  Supplementary Table 3
Genes (1269): SOX11, AGRN, MEX3B, KRT9, BROX, FAM90A9, CRACDL, TBC1D2B, CASP8, KCTD12, CEBPZ, REM2, ARHGAP33, ASPH, BDP1, CDH22, DENND4B, PER1, SPANXN2, FAM193A, HDAC11, POU4F2, FRMD7, HIC1, ADAMTSL2, NHSL3, SYT14, EIF5, AMMECR1, BORCS5, TMEM70, PRX, PLEKHO2, ASH1L, SYT16, COP1, PPFIA4, HOXA10, AKAP11, ZIC2, PHRF1, RPH3AL, SEL1L, ANAPC16, SKIDA1, SPATA31C1, SPEG, CHGA, CCDC177, MEIOSIN, IL16, PJA1, ING1, PLEC, FOXO3, SUCO, MRTO4, KANK3, CYP4V2, TMEM200C, SOX12, BEST4, TJAP1, RABGAP1, ANAPC15, TESK2, TRIM61, PDCD4, SERTAD4, SH3TC2, TWIST1, AEBP2, DNAAF9, SENP1, PGR, DSPP, HLX, COL18A1, EVI5L, KBTBD11, SRRM1, LAMB3, TOPORS, CILK1, MCM3AP, RBM10, NHS, DLG5, HERC2, SH3BP5, FNBP4, ARHGAP9, CCDC85C, SP4, PRKCSH, FAM90A23, KMT2D, HIVEP3, FAM133A, CHAF1A, TNRC18, ATRX, BRPF1, WASHC2C, FOXJ2, POU2F1, BRDT, CWF19L2, KLF14, LPIN2, CINP, MRC2, FAM13C, PHLPP1, PDE4A, ARHGAP44, ADCY8, KRT76, NFATC2, ZBTB40, TRAPPC14, CXXC5, SPATA31A3, BCL11A, PITPNM1, DENND4A, LOXHD1, UBR3, SHQ1, NEMF, PCLO, CTIF, CHD8, ZRANB2, AFF2, AFF1, PPM1B, GCKR, PLEKHM1, SH3BP5L, SPATA31A6, ZNF469, XRCC1, SNAP47, BNIPL, GATA4, EML4, POLE, ARHGAP4, TERF2, KLHL26, TIAM2, DYRK1B, MTCL3, STRBP, RBM34, RBM19, MYO9A, USP9X, TBX21, FRMPD3, APC2, TXLNB, GALK2, AKT1S1, EGR4, ARHGAP20, MIDN, WDR26, CFAP44, THRA, NUSAP1, CHIC1, RAB12, INTS1, BSN, MAP3K4, C2orf68, NKX1-2, NACA, SLC35F1, FOXC2, MARCO, SRP68, BCLAF1, TSHZ3, TTN, MIIP, CASZ1, ITPKB, BHLHE22, TENT4A, TIAM1, GPR179, CACNA1I, TEX2, ZBTB48, ING4, SNAPC4, CLIC6, L1TD1, ZNF282, CLUH, EXPH5, AFG2B, CBX2, DMRT1, PRRC2B, MAPK8IP2, SBK3, ZNF865, NPHS2, PRKDC, ANKS1A, GAS2L1, BAG6, SSH2, FOXI3, PCDH11Y, CACTIN, GSN, TBX20, MNMIP1, AAK1, RCC2, RRP9, CASC3, TMEM121B, MED24, PPP1R13B, LOC102724428, TBC1D22A, CNOT3, SBF1, AJUBA, PALLD, EIF3CL, HEG1, PLOD3, BLTP1, MICAL2, PPP1R15B, MLLT6, ELFN2, STAG3, SLC35B2, GOLGA8B, CACNA1F, WDR87, DACT1, CWC22, BLOC1S3, C11orf96, LMTK1, DMWD, IRX3, KANK1, ANKRD11, FAM184B, KRT15, SLC7A8, SYNPO, ZBTB3, USP20, DIS3L2, CCDC6, GIPC2, STARD3NL, ONECUT3, ZCCHC10, ANKZF1, CREB3L2, PPIG, SUB1, NAB2, MED19, TRAF4, TRIM33, UBAP2, GARIN5B, TIGD7, OC90, EN2, SUPT6H, CFAP65, FOSB, AFF4, DOCK8, CDC25B, HSPA2, CHD2, TGIF1, C7orf25, FIP1L1, ZFHX3, SH2B2, STAC, FAM133B, ARID4A, NOTCH1, TMEM40, TJP3, MCTP1, BEND6, GOLGA4, DEK, MYO15B, LTBP3, DHODH, NOP14, FOXN4, MN1, EMID1, OTOF, NUP58, CEBPB, INAFM1, DCHS1, FAM9A, ZC3H3, TMEM270, RALBP1, PIDD1, PHF2, RNF208, TMEM119, TCOF1, MTMR14, SALL1, INSM1, SKOR1, C19orf33, ARHGAP17, RRAD, HECW1, ATN1, SCHIP1, JMJD6, CCNO, PRR12, ING3, DACT3, TRIM44, WDR88, ATOSB, FOXD3, SOWAHC, SIGLEC15, ARL15, NOLC1, ADGRF3, AMOTL2, APOBR, PCIF1, MBTPS2, KLF12, FBXL19, SIVA1, SMARCE1, CABP1, ARID4B, MIER2, TTBK1, ACBD6, TBC1D30, BAZ1B, USP47, FAM174A, ALPL, AP4E1, PLXNB1, RBMX2, RPS6KA5, CXorf49, PPM1E, CBL, ITPKA, CTDP1, PRG4, SYNGAP1, GIPC3, MLLT3, ATG2A, UBAP1L, DMP1, FAM149A, ZBTB4, AP3B1, UBQLN4, OSBP, ACAP3, CSF1R, IRS4, N4BP2, IFNAR2, DIO3, SIPA1, PEX11B, IPO4, TNKS2, ALMS1, MEPE, SYTL4, NDRG2, KLF6, PURB, NRBP1, ANAPC4, PRMT6, ZFP36L2, KREMEN2, MAGED2, DACH1, NCAN, TMEM183A, PCGF6, THBD, TBX1, CCDC106, CCDC40, LZTS2, IL9R, BCAR1, MARCKS, LTBP1, ZNF507, WNK4, RBM42, CUX1, TMUB2, CAMTA2, TMC2, RNF19B, PLEKHG5, GPR50, KDM4B, PANK4, CCDC120, SIN3B, PITRM1, LRP3, FBXO28, EIF5B, NFKBIB, TMEM170A, MRM1, BRD3, NR1D1, GPBAR1, PLPPR3, NRF1, VCAN, INTS3, RALY, OVOL2, ZNF503, WNK2, ARID1B, MAP3K7, TAF5, HEATR9, DNAJC2, PDZD2, CHIA, CABS1, POU6F2, PPP6R1, CHRM1, EIF3C, IQCJ-SCHIP1, EPB41L2, NEURL4, HCN2, DHX57, DAXX, SLBP, THRSP, RGS14, KCNC4, PCDH11X, WHRN, FAM90A8, AP3B2, SIK1, TNS3, ANKIB1, HSPB7, EAF2, PRR13, TNIK, MYOCD, PCDH8, SRL, SLITRK3, ANK2, ENO4, CLSTN1, SRPK3, ZHX3, RASSF4, ISCA2, BOD1L2, SMC4, NASP, CHD1, ZNF541, DLX2, CALCOCO1, GAB1, CDK13, PPARGC1B, AATF, SPATA31A5, PHLPP2, FASN, SCN5A, PPP6R3, FAM90A26, ARHGAP29, NES, FNDC1, PRPF40A, PRICKLE1, CGREF1, RNF126, DNMT3A, SPRED3, RP1L1, ZUP1, RIPOR1, LMTK3, INTS5, UNCX, CYBC1, BLTP3A, ZMAT1, ACD, KDM5C, FIGNL2, HOXD4, PPRC1, SPATA31A7, TNRC6A, MANSC1, PLAG1, MFSD2A, PTPN13, PGRMC1, ZNF512B, HCN4, PSD2, DACT2, KCNQ5, ARID3A, MAP3K15, VWA5B2, CARD14, TRIM45, BCAN, FARP2, ATAD2B, PEX26, YY1, TSPOAP1, HDAC10, SBK2, ZNF821, JUND, GPRIN2, PHIP, USP25, ZNF831, PLIN4, CEP170B, BCAS4, DISP2, NPHP1, PROSER2, TRIB1, COL6A6, CAPRIN1, PLA2G4E, POLN, BZW1, CGN, IL17RC, MUC22, HOXD13, PRDM16, LRGUK, C2CD4C, PARP10, ACACB, USP24, CACNA1G, TUBGCP6, ZDHHC18, AKAP6, FAM91A1, MAX, LRFN4, CCDC88B, ERC1, GCFC2, LAMB2, ADGRA2, NINL, GJC2, CABIN1, JRK, PWP1, XPC, VCF1, GATAD1, SF3B2, PIP4P1, EPHB6, DENND2B, DUX4, NOTO, TNKS, RYR1, EGLN1, KIF1C, ZSWIM8, COL4A6, SLC45A4, CARD11, MUC19, TRMT44, GPALPP1, NPY, SREK1IP1, NCKAP5L, SACK1B, NEFM, ABCF1, MTSS2, MUC4, DOCK3, AR, NEK10, FOCAD, EFCAB14, TULP1, MYCBP2, RALGPS2, CADPS, DMXL2, IWS1, SYN2, HEXIM2, CACNA1H, MYBBP1A, IRS1, ARHGAP23, KLHL1, PNN, TENT4B, CYREN, ZBTB7A, TERF1, GRIA1, KLHDC10, EAF1, TRIP12, SUGP2, SMG6, FAM13A, HOXC13, BTBD1, C1orf198, SZT2, FAM90A14, U2SURP, CFAP74, SHCBP1, KLHDC4, SPSB3, ZFC3H1, OCSTAMP, NKAPD1, GLO1, SOX3, HOXC12, DCAF8, CXXC4, NGLY1, SPEN, BEND3, ANKRD13B, SIPA1L1, OTX1, ERCC6, NFE2L1, DMRTA2, KLF4, CITED2, FLG2, SRCAP, ELOA2, B4GALNT4, KMT2B, NAV3, DVL2, ESPL1, SETD1A, FGFR3, ZNRF3, SREBF2, PPP1R11, NAP1L3, ZNF653, LRRFIP1, LIFR, SCRIB, ZFHX4, KIAA1614, TGS1, PRDM13, HIF1A, NCKAP5, GET4, CELSR1, PRDM2, PARP4, C1QTNF2, NGEF, ERCC5, TONSL, TBX3, SMTN, ACAN, SLC12A2, NFU1, CASKIN2, RIN1, RANBP10, INTS12, SRRT, EVA1A, RNPC3, ZNF148, ABTB2, HECW2, ASCC1, SOX4, CIRSR, SUPT16H, LMNB2, GRIN2D, MYRIP, VARS1, TOGARAM1, GSPT2, TLE4, ITCH, RIMS1, DENND4C, FDX1, KRABD3, FOSL2, E2F4, NACAD, KANK2, EME2, SMARCA4, PTPRZ1, SREBF1, KCMF1, HIP1, NOC2L, GORASP1, ARX, DCTN1, ARID1A, SLC24A1, ABLIM2, NPM1, ZNF335, FOXO6, OLIG2, TMEM151B, ZNF687, COG8, BRD8, ADAMTS18, RASA1, MCM3, MPND, INPP5J, MGA, BCL6B, DHX37, DEPTOR, DYNC1I1, ERICH1, PLCG2, PRPF40B, NPAS3, TTC14, HDAC6, CENPB, AFF3, RNF10, RANBP3, KANSL1, CDK11B, SMG9, GPATCH8, BMS1, DTD1, PRKD2, BICRA, GXYLT1, MAMSTR, KIFC2, TMCC2, SCAF1, PITPNM2, WDR81, WDR24, MSH4, DMRTC1, SHLD1, SEMA5A, CCSAP, GPATCH1, CHFR, VPS41, PDK1, RABEP2, APOBEC3F, CCNT2, SLC6A5, RSF1, PGBD3, UNC119, ZNF185, EGR1, KDM6B, DUSP4, PROSER3, CAMTA1, SHE, COL12A1, GORASP2, PHLDB1, MYCN, EIF4G2, COL2A1, OBSCN, NRG3, ULK1, RFWD3, ATP6V1B1, CFDP1, ONECUT2, TYK2, CLMN, MAP2K4, ARMC5, FAM90A22, RLIM, DCAF5, PRR32, TMEM79, AKAP12, RP9, GATA2, ZNF646, DNAJC8, NPAS1, PIEZO2, MAPKBP1, KCNAB1, PIK3CG, SPATA2, AGGF1, IGFBP1, RBM15B, KDM6A, SLC4A5, PPP1R12B, TXNDC11, ATG9B, FOXC1, RBPMS2, USP48, HSF2, HRC, SACK1H, JADE3, FARP1, RAPGEFL1, TEAD2, BRWD1, KIF5C, PRRC2A, NRK, EEF2K, CIC, FKBP15, SIPA1L3, RNPS1, RNF217, RGS12, SLC22A15, GLB1L, FANCE, NKX6-1, SIX5, B3GALNT2, SNX30, PPP1R7, PRAG1, ARHGAP22, WDR62, ARHGEF40, UNKL, TSPYL2, RNF17, TMEM190, FAM110D, FLVCR1, SRRM2, KCNMA1, PLEKHH3, CREBZF, MAST3, TCF7L1, NOBOX, BIRC6, KIF21A, SETDB1, NBEA, MTERF4, GIGYF1, NEK3, GRWD1, DOP1B, USHBP1, FOXQ1, RCOR1, ERICH6B, ELMO3, KRT77, PAF1, ZNF384, RNF113A, PNISR, RTN4R, UBE2O, MARCKSL1, ARPP21, NAP1L2, DNAJA2, LYSMD4, CENPT, PCDH18, CEP164, HUWE1, ATXN7, KMT2A, PPP1R10, SRF, DGCR2, ABCC6, PACRGL, TLX1, SAMD11, RFX1, FAM90A10, ZNF142, NCOR2, SBNO2, ERF, TNFRSF1B, HECTD4, PAX8, KIF26B, WDR35, PRICKLE3, RTBDN, CERS2, MAP3K10, MLPH, C8orf34, TRIM56, KRT10, HOXB5, RBBP8NL, ZNF746, KLF11, BAHCC1, DUS3L, ARL6IP4, RPS6KB1, SALL2, MBTD1, EIF4ENIF1, ODAD1, JPH4, RUSC1, HOXD11, KIF18A, AKAP8, NCAPD2, MAML2, ZNF703, RIMKLA, SH2B1, NAP1L4, FPGT-TNNI3K, UBTF, PHF23, SERAC1, BRF1, ZBTB10, JADE2, TRABD2A, PURA, PITPNM3, EIF1AD, CFAP97, CELSR3, ZSWIM6, ANKRD24, MAP1A, PDCD11, SMG5, CHD9, HABP4, KBTBD7, EHMT2, KRI1, BRD2, REXO1, HUNK, IQSEC2, PRAMEF12, DMKN, PABIR1, ACTL9, RHOBTB2, BORCS6, SEC16B, PPAN, SOWAHD, MEP1B, ENTREP2, CDC40, TCF20, PSME3IP1, NR1H2, CASP4, NRG2, JCAD, ARHGAP32, UTP25, GTF2E2, CUL4B, NPAS4, SLC4A7, FBXO43, HR, TSC1, RPRD2, ENPEP, SETD2, NKAP, RNF135, HP1BP3, RFTN1, CCNF, PCNX3, ABHD8, PLEKHG4, TBC1D12, SUDS3, CCDC85A, TTC31, MYBL2, PPEF2, PI4K2B, DDHD1, FAM193B, NUDT17, ZNF853, EOMES, YBX3, C5, RTF1, CDSN, CDHR5, ACIN1, NAV2, MTCL2, SRGN, FAM227B, RAI1, AHDC1, TRMT10A, EPB41L3, MADD, PNMA8B, ZCCHC17, RADIL, ZC3H10, DCAF1, CADPS2, PDE4D, ZNF281, CDK11A, ANO8, NKTR, KIF7, UBXN7, ACBD5, FAM219B, ASXL1, CAMSAP3, PPM1G, GTF3C1, LRIG1, SALL3, NPM3, CLIP4, OS9, CSF1, MKRN1, ZFYVE26, TRPM4, PAN3, DCAF11, SHB, SPATA31C2, SBNO1, ATP6V1B2, ATXN7L1, SLC4A3, SHROOM2, FLCN, LZTS3, ALS2CL, POLG2, NLRP13, SH3PXD2A, PRDM8, DCLK2, NOPCHAP1, MTHFR, CLGN, LRRC43, HMGXB3, TNNI3K, ATF6B, MCCC1, LRFN2, HOXA11, PER2, AMPH, SETD1B, FAM90A7, KIF3C, ADCY5, RUSC2, NBEAL2, NAA30, NUCKS1, KRT2, PRCC, UBR4, FOXA1, GOLGA7B, KCNN2, LMOD2, ALPK3, SRRM5, TRIO, CLSTN2, CBX5, EHBP1L1, SYTL5, FREM2, TNFSF9, YEATS2, PCDH7, GTF2IRD1, TSEN34, IRAK1, HRH3, EML3, PPAN-P2RY11, MPRIP, COL17A1, BTBD8, TSPYL1, DNHD1, RAB11FIP5, STARD9, TACC3, KIAA0232, HRNR, TMPPE, RECQL5, HHIPL2, ZNF407, MAGEC1, EDC4, RTKN, NACA2, HDGFL2, LMAN1L, RTN4RL1, EPS15L1, DYNC1LI1, BIN2, UBR5, ZBTB47, SEC31A, LRRC4B, DGKI, SYDE1, C1orf115, SPATA31A1, MAP3K21, FCHO2, CRAMP1, CARD10, ZNF217, VAT1, HOXB3, ZMYND8, NYAP1, FAM90A1, DIAPH3, APC, UPF3B, BRD4, RIMKLB, DRAP1, RFXAP, CEP170, ARHGAP11A, CSRNP1, HIRIP3, MAST4, XKR4, NAF1, TRPM2, FAM170A, COL21A1, ZNF358, HMGXB4, MUC16, CLASRP, INPPL1, DUSP7, VRK3, ILKAP, FNDC3B, HSPBP1, LRRC20, ZFPM2, PRCD, CBARP, BRWD3, JMJD1C

Column: 41598_2017_5960_MOESM3_ESM.xlsx-Supplementary_Table_3-Unnamed_66
Caption: kinase substrates from PhosphoSitePlus6, we generated high, medium and low stringency consensus motifs for **3**  Supplementary Table 3
Genes (1069): GABRE, POGZ, TPRN, RREB1, WTAP, VRTN, NOXO1, SPN, SCYL1, TMEM132A, GJB3, UBXN7, HES2, FHIP1B, PITPNM2, KRTAP4-16, TH, GPAA1, KHSRP, MMP9, WAC, LTBP2, DEFB125, TSC1, UBR4, MAST4, SUFU, GPR61, CNOT12, LHX2, WWC1, RYBP, TTF1, CACNA1H, TONSL, FAM47C, CNTROB, GRIK5, PCBP4, CRX, TEF, FNBP1, TCF24, WIPF1, HPDL, HNRNPAB, ANKRD17, CUL9, ARHGAP35, TMEM266, LILRB5, WASL, ZC3H13, CELF1, FNBP4, CEBPB, NABP2, RAD23B, IGDCC3, INF2, DDIT4, NSD1, UVSSA, DIAPH1, CLASRP, CEACAM19, ZNF335, FPGS, SH2B2, KMT2B, MACF1, ASXL2, SNX33, RBM12, CARMIL2, MGAM, TTC14, SRCIN1, PRKD2, BIN2, SNAP91, PRDM2, TAF10, MBD6, ZNF142, FAM186A, CXXC1, RAB3IP, OXR1, JPH2, EPN2, GP1BA, SMPD4, PMF1-BGLAP, RBM15, CORO7, ABCC6, NEUROG2, KLRB1, MRTFA, MAML3, CDSN, CEP170, SLC8A2, HOXB2, PHRF1, DLX2, PHC2, NHERF4, EHMT2, GTPBP4, BRSK1, RAB11FIP3, CPT2, RARG, DRD4, KSR1, PNPLA1, KAT2A, HUWE1, DOC2B, SHC4, ZNF317, TNK2, ZNF580, ZMYND15, FAM222A, EGFR, AP2A1, ITPKB, NACA, HIPK2, PLEKHG5, ZNF777, EBF1, NUDT19, UBE4B, DNAH10, TOPORS, C10orf71, NCOA6, TRIM55, TMEM245, GNAS, RALGAPA2, KCNH4, GATA4, DMRTA2, LYPD5, RYR1, SF1, MUC5AC, PKP4, RNPC3, KDM6B, NKX3-2, HCN2, SOX11, KCNH3, SCML4, UBN2, ZNF575, PRR22, POLN, SPHKAP, SIK1, DNAH9, GREB1, SLC24A1, SZT2, CEP350, PLEKHA5, NFE2L1, EMID1, ASTN2, WDR44, ZNF592, NUFIP2, C1QTNF12, LSM11, RNF19A, LRP1, SMG8, HHEX, PPFIA2, SASH1, PROSER3, PCDH15, OSBPL9, C20orf204, HHLA1, AEBP2, ARHGAP20, SALL1, KMT2A, VSTM4, KLHL13, SGIP1, NCOA7, C6orf132, PROB1, PKN3, ZBTB4, KNDC1, GDF6, TNS1, TGIF2, HOXD9, TNKS, P2RY2, AAMP, FMN2, LOC102724428, ZNF185, QSOX2, NKX6-1, GPATCH8, H1-5, FSAF1, TBC1D4, HSPG2, TLE3, KANSL1, MED1, NISCH, ADRB1, SOX9, PCOLCE, CDK13, PPIP5K1, MYD88, ARID4B, PLEKHM2, SPINK5, ARHGAP10, GTPBP1, LILRB4, GGA3, VWA5B2, PHC3, MUC19, RABEPK, ZNF503, VAX2, PCF11, OLIG1, EP400, APOBR, CCDC117, ARHGEF5, LMNB2, LTB, ANKHD1, ASXL1, RBM19, ASXL3, CARNS1, TCF12, ZYX, KANSL3, ADCYAP1, GATA2, PLCH2, SFPQ, TTBK2, PDE4DIP, UBXN1, AJM1, MLLT10, PSD4, BARD1, ZBTB47, SLX9, MUC20, ZNF358, GPR37, KCP, SH2B1, WIPF2, U2SURP, PELP1, PPP1R37, KIAA1671, CFAP54, GPATCH2L, RNPS1, CAMSAP2, MUC22, PROSER1, WNK2, PALM2AKAP2, RAP1GAP2, ZNF608, MISP, GPR143, AGAP2, IRF2BPL, RAB28, STK11IP, SP8, SCAF1, HTR6, TRPC1, RAPH1, OLIG3, PSMD4, MUC21, UBQLN1, YEATS2, SETD1B, SOX6, TRPV5, PRRT4, C10orf105, MUC4, PHACTR4, EXD3, MAFB, DDHD1, KLHL29, MAP3K11, MUC3A, DKK3, ROBO3, ZBTB7A, PDCD11, COL10A1, CENPV, CD68, HIC2, KLF6, MKI67, MCM3AP, GRM1, FAM124A, RARA, RHOBTB2, PRRT1, PPP4R4, APC, ADGRG4, FN1, PAXIP1, ZFHX3, NOMO1, ZNF197, DUSP8, DSCAML1, AGRN, PRR36, TAF4, DIDO1, RPH3A, MTSS1, ZNF648, ELMO3, TIGD5, CNTNAP1, NR6A1, CD5, SPANXN2, TMEM63C, NFATC4, PIK3R2, KMT2C, SLC2A8, RAX, BHLHE41, GAS2L2, SRRM2, PRMT2IP, EVI2B, SH2B3, PPP1R13B, BTBD1, NOMO3, EP300, CREBBP, PNISR, SNORC, BAG3, NDUFAF3, SSTR1, AMBRA1, WASHC2C, KIAA1755, ZFHX4, SMARCA5, OBSCN, MUS81, VASH1, NIBAN2, ARHGAP17, GGA1, MLLT6, ZHX1, ARHGAP23, CARMIL3, TBX15, PCDH8, SPINDOC, DOK2, COL27A1, SAP130, ZBTB20, SEC16B, RSBN1, BCORL1, NUP214, MTUS2, MXRA7, PPP2R3A, MST1R, BRD2, GOLGA8B, VWDE, TCF3, ARHGAP42, FAM221A, OLFML2B, NR4A1, RAB36, CCNO, IGF1R, SIX6, ANKRD11, TEPSIN, CWC22, DIP2C, LILRB1, KANK4, ARID1A, WNK1, TRIM37, IQCE, TANC1, CIROZ, KHDC4, CCDC120, EZHIP, C1orf35, PPDPFL, RAD54L2, EIF5, EYA4, MUC6, CSTF2, MARK1, IRX6, FAM53B, SHTN1, NRF1, CCDC88B, IL15RA, EPB41L1, ZNF653, HIVEP1, RANBP3, RASSF10, TFPT, C19orf38, CD34, CD96, PRR12, IFFO2, NFIA, ARHGAP11A, BEND5, FREM2, MGA, BPTF, TAF6, C4orf46, NHSL1, TMEM132D, NUMBL, PRRC2C, CFAP97, MYLK3, EVL, ARHGAP4, UBQLN3, SNCAIP, CEP170B, DGKK, EFR3B, TNS2, SEZ6L2, MPP3, HOXA11, BOD1L1, LIN54, PPFIA1, CNST, SHANK1, GYS1, PCLO, PDZD7, PRR11, SDK2, ENTREP2, EPHB3, ZRANB2, CCDC102A, MZT2A, HAVCR1, ATXN7, CHTF8, SALL4, KLKB1, ARL16, BCL2L12, GFY, RBBP8NL, FERMT1, ZFHX2, RPTOR, HCN4, MAP1S, SLC1A5, WDR33, SMO, LIPE, FOXK1, ALPK3, PRDM1, SNX2, TACC3, PCYT1A, ABCA2, DYRK1B, MAST3, ONECUT3, MED13L, CSTF2T, TBC1D5, VIT, SOX4, SH3GLB2, HSD11B1L, IGF2BP1, BNIP5, POU3F1, KLF5, DCAF5, PLPPR3, FCHO2, CHD1, SBNO2, KCND3, RFX1, ARAF, CYGB, PHF1, NDRG1, SPATS1, NCCRP1, TULP4, SH3RF3, ERICH6B, PPP1R12B, TNKS2, TMEM131, EIF4G1, PER3, SHANK3, GRM5, BTC, MAP3K21, HMGXB3, MAP3K10, ZFYVE16, CDK11B, AHNAK, HAP1, ZBTB3, PPFIA4, COBL, SYNM, FAM117B, KCTD12, RIPOR3, INPP5J, POU2F1, KLF4, KSR2, GORASP2, NUP188, TBC1D2, CRCT1, SDC3, TBX22, SELENOV, RASA4, ZFPM1, CPNE6, FAM199X, TMEM74, AMMECR1, NUB1, NTSR2, MED19, ORAI1, CDK11A, GYS2, FOXO3, MAP1B, RASA4B, PDCD6IP, PPHLN1, MAPT, BAHCC1, PLIN4, CPA5, MAVS, GALNT3, EIF3F, SH3RF1, ANKRD33B, SALL3, RTN2, ARHGAP29, NRCAM, PIM2, NFATC1, TNFRSF1B, AKR7A2, ARID3C, ZNF526, ADRM1, CIITA, CASZ1, WHRN, USP36, AFF4, NPAS1, ATXN2, ZNF469, BCLAF1, FLCN, WNT10A, SLC27A1, ANTXR1, MUC2, SNAI1, NUP153, TIMM8A, ZC2HC1C, PACS2, OTOP1, MAGEL2, DNM2, EGR1, PMF1, ZNF217, IQSEC2, GLI4, KMT2D, COL12A1, GATAD2A, RALGAPB, FOXA3, CHD6, ARMCX3, MCL1, ZNF446, PER1, RBM42, RASSF7, SCAP, GAB1, ARHGEF40, NHSL3, CD164, FAM53A, PPP1R18, FBXL16, TLE1, MUC7, ITSN2, AMPD3, OSR1, SKOR1, PNPLA6, CHIC1, SRF, MUC17, PAK6, SALL2, JPH3, BCL6B, SHE, FBXO41, DMWD, CCDC190, SYVN1, VPS35L, THBD, CELSR3, CDKN1C, TNFRSF10C, SEMA4G, FAM149A, PLEKHA6, BORCS8-MEF2B, ARHGEF28, MAMDC2, CUX1, MAGEB17, AP1B1, ITSN1, PDE8B, C20orf141, TGIF2LX, DISP2, COL14A1, WDR81, MUC5B, SUCO, LRP10, MAP7D1, FAM91A1, CEBPA, MAML1, CLASP1, SETD1A, NOMO2, FGFRL1, TCF4, HERC2, TENT4A, LURAP1L, CABYR, SLC20A1, KCNT2, FCHO1, CEBPD, ZFP28, SLC39A6, STRIP2, VCAN, TDRD6, RALGPS2, ZNF687, CDR2, GLCCI1, SLC7A10, ELF4, ODAD1, TMEM119, USP21, PPP1R16A, COL18A1, IL2RB, CNTN5, SMTN, MUC3B, RANBP9, SETD5, VWCE, TMEM200C, PNN, WNK3, MFSD2A, EVI5, POM121C, MUC12, EMILIN2, SYNPO2L, NFRKB, N4BP1, MATCAP1, ICE1, GUCY2D, ZNF219, MALRD1, ABT1, HCFC1, COL6A3, ANKRD13B, TAF5, RAB11FIP1, SRRM1, TRIO, SEC16A, EDC4, GAS2, SPOCD1, PPP1R2C, TMEM59L, BICD2, DUSP10, MAST2, MYO9B, KLF16, PTPRN, ARHGAP33, DLG5, EIF4G3, DNHD1, BCL11A, ACD, ANO8, SON, RNF20, MUC16, TNRC18, PKD1, DOT1L, NEURL1, USP24, NAALADL2, CAMTA2, ITPR1, ZBTB22, SERPINE3, E2F1, MARCKSL1, CTNNB1, MIB2, INAVA, MEF2B, ARX, ZNF318, ZCCHC14, PCGF2, CDH22, NAV2, TEX44, CELSR1, NRIP1, NCKAP5L, NAV3, CCDC166, AHDC1, MAL2, IRS2, LY9, RBBP6, CELF6, YAF2, MLXIPL, HOXD3, NDRG2, BICRA, STAC2, ARHGEF1, FAM193A, KIF21B, DBP, RAPGEF3, POC5, CNNM4, FNDC1, SYMPK, MNT, MRPS18B, ETV1, RGS12, TMC4, MAP4, TBCD, SIPA1L3, AKR7A3, SPATS2, LEMD3, BCL3, TRPM4, CCDC9B, NRBP1, VAMP2, ARID2, TEX28, AMER2, MXRA5, DYRK1A, ZC3H4, NECAP1, EFS, PPP1R13L, GARIN3, SPEN, COL16A1, BNC2, CDAN1, KCNA5, EMSY, ANKHD1-EIF4EBP3, MON2, PPP1R9B, MIDN, APC2, RTN1, KIAA0319, LAMP1, ADAMTS12, FHOD1, SLC35A2, DMD, RIPOR1, SPACA7, PLEKHA7, SSC5D, PTPRG, USP31, SUGP1, SRRM4, COL4A3, NR4A2, FOXL2, BICD1, GRB14, IRAK1, LRRTM1, TRRAP, ZC3H18, TRIL, MAP3K1, NFATC3, MICALL2, PYCR2, MAP4K2, PACS1, ACIN1, FOXC1, EPB41L4B, INPPL1, TICAM1, LDLRAD2, CD19, KMT5C, EEIG1, RELB, IRF7, TNRC6C, UBQLN4, IRX5, BAZ2A, EPS8, DENND1C, DLAT, MTCL1, EMILIN1, SH2D3C, SRCAP, PPP1R12C, ZMIZ2, TBC1D10B, RPRD2, ADRB3, PAX8, MPDZ, TENT4B, RALGDS, SREBF1, LDB3, PPP1R12A, WIPF3, KIAA0232, YTHDF3, KCNH2, NEURL4, CACFD1, MAP1A, GTPBP2, FAM53C, SERTAD4, CRACD, POU3F2, DMRT2, PHC1, PHF21B, DMRT3, IRS1, MTF1, HSPB7, ZNF865, ACAN, RNF135, SP1, TNFRSF9, DNAH11, ABI3, SGO2, AMPH, UBQLN2, CIPC, CLPTM1, EFR3A, NBEAL2, CSPG4, NOTO, FANCI, CBFA2T3, TNFSF9, RITA1, LIMD1, PRAG1, BSN, HNRNPD, PLA2G3, LZTS2, MADD, CIC, CCDC86, KLHL1, AUTS2, PALLD, TTBK1, LMNB1, PTPN23, TEAD4, WT1, KIAA1614, CYP2U1, TFE3, SELPLG, TTN, CABIN1, PLPPR2, SORCS1, OPN3, MAMSTR, RLIM, ARMC3, ARPC1B, DNM3, CBLB, HOXB3, DNAH17, TMEM108, PGR, BAZ2B, ZBTB45, MYCL, SH3BP1, EGLN2, MTCL2, INTS12, THBS4, PLEC, NYX, CNGB1, TRAPPC12, MZT2B, CDK2AP2, RFXAP, PPRC1, ASH1L, ZFAND6, AKR7L, SPATA31G1, SQSTM1, AIPL1, RNF25, CACNA1G, ZNF835, SNAPC4, CDC42EP1, SPEG, PRR16, TACC2, SEMA3G, KIAA2013, MIIP, CCDC80, CTTNBP2NL, MMP17, NR3C1

Column: 41598_2017_5960_MOESM3_ESM.xlsx-Supplementary_Table_3-Unnamed_67
Caption: kinase substrates from PhosphoSitePlus6, we generated high, medium and low stringency consensus motifs for **3**  Supplementary Table 3
Genes (48): SERTAD4, ELF3, ATN1, SETD1B, RNF126, GOLGA3, ZMYND8, DDIT4, SERPINB7, OTX1, LZTS2, ABHD12, RANBP10, SHE, ZBTB4, RLIM, LRP6, KLHL1, HLX, SH2B2, NFE2L1, PRDM2, RAI1, BRPF1, ERF, ZDHHC7, SH3KBP1, ARL2BP, PPFIA4, HSPB7, PDZD7, ING3, BICRA, KMT2A, ZNF469, CLASRP, FAM227B, FAM193A, GAS2L1, NKX6-1, PHLPP1, APC, MAGEC1, SRRM2, SH3PXD2A, LRIT3, POU6F2, RELA

Column: 41598_2017_5960_MOESM3_ESM.xlsx-Supplementary_Table_3-Unnamed_69
Caption: kinase substrates from PhosphoSitePlus6, we generated high, medium and low stringency consensus motifs for **3**  Supplementary Table 3
Genes (292): EIF5B, NOLC1, ARL6IP4, EAF2, EBNA1BP2, PDAP1, MCM3, EIF1AD, PML, ITGA5, SUB1, ZNF653, PNISR, SPEG, EPB41L2, SLC22A15, MAGEC3, PPIG, GPALPP1, SREBF2, TCOF1, NPAS3, TTBK1, MFAP1, PRDM2, PLCB1, ACBD6, MLLT1, ZCCHC17, KMT2A, KRI1, MEPE, AP3B2, NKAPD1, BRD2, NCBP3, AJAP1, PWWP2B, RBM19, IQCJ-SCHIP1, TTLL7, TENT4A, STYXL1, UBE2O, AFF2, ANKRD11, TSHZ3, NR1D1, PRR13, TGIF1, PIEZO2, ZBBX, GTF2E1, RCOR1, NOP14, SERTAD4, AFF4, KCMF1, BRWD3, FAM133A, GTF2F1, SRCAP, UBE3C, MYCBP2, RALBP1, CEP350, SHE, EIF3C, SOX4, GTF2IRD1, TRIP12, ZFC3H1, MAP3K7, NAP1L3, NOL10, CDK11B, HECTD4, HP1BP3, MLLT6, ZNF385C, HDGFL2, RNPS1, LOXHD1, HUWE1, CHD1, ASZ1, MAP3K4, CDC25B, TAF1L, LMTK1, BIN2, TUT7, BRPF1, ESF1, PRPF40A, MLLT3, DCAF5, CCDC88B, WNK4, AP3B1, EPHB6, ZNF821, LTBP3, PPP1R12B, ERICH2, NOL8, CUL4B, PRDM10, TBC1D1, FAM9A, NRG2, SMG5, NPHP1, NPM1, BAZ1B, GNAS, LZTS2, NAF1, SETD1A, TAF7, FBXL19, CIRSR, CYREN, YTHDC1, NBEA, STK26, ARHGAP23, HEG1, CDK11A, CBX5, PPP6R3, BRD3, ATXN7, MKRN1, TEX2, OBSCN, TRMT10A, PPP1R37, BCL6B, PRG4, EFCAB14, ZNF865, NKAP, BICRA, PTPRC, C19orf33, ANAPC15, ZCCHC10, TCF20, EAF1, VCF1, SPEN, BRD4, DEK, WASHC2C, RNPC3, RIPOR1, KANK1, ERF, PPRC1, RANBP10, PRICKLE1, DACH1, NFU1, E2F4, MAX, AFF1, SNAPC4, RING1, SHQ1, BOP1, CDC40, MUC19, CWF19L2, NFE2L1, SETD2, ULK1, PALLD, KANK3, MYBBP1A, RTF1, PPARGC1B, CTDP1, NOTCH2, KMT5B, PIAS4, ASXL2, SALL2, JMJD6, FLG2, ARHGAP33, BHLHE22, TNRC18, SRRM2, BAZ2B, UTP25, IFT46, PLEKHH2, CASS4, MBTD1, ZBTB4, DMP1, RNF111, POU6F2, SCAF1, LEO1, ANAPC4, EDC4, GPATCH11, EVA1A, NUCLEOLIN, RFWD3, EME1, FAM133B, KCNMA1, PHRF1, TONSL, TMEM190, NIPBL, PNN, ADAMTS1, REXO1, ARID4B, PCIF1, MEIOSIN, TNIK, AFF3, PRKRIP1, CBX2, CWC22, NKTR, EIF3CL, TMEM40, FAM193B, RLIM, SKIDA1, TRIM45, SMARCAL1, LRGUK, BRDT, CCNT2, VPS41, GOLGA7B, CENPB, HERC2, ATN1, SF3B2, SYN2, NRBP1, SCHIP1, RAI1, HNF1A, CHD8, UTP18, UBTF, ZBTB10, HLX, MPRIP, CNGA1, NOL4L, FRY, DAXX, KIF21A, NAV3, ODAD2, ZNF687, CHD9, C1orf52, SRRM1, SMARCA4, PGR, FIP1L1, TRIM44, GPATCH1, NKX6-1, MEX3B, FTSJ3, TAF1, PSME3IP1, BRWD1, MBTPS2, RNF126, DSPP, VAMP4, JCAD, BMS1, CABIN1, CHD2, PHLPP2, C19orf18, CLSTN2, CFDP1

Column: 41598_2017_5960_MOESM3_ESM.xlsx-Supplementary_Table_3-Unnamed_70
Caption: kinase substrates from PhosphoSitePlus6, we generated high, medium and low stringency consensus motifs for **3**  Supplementary Table 3
Genes (30): LMTK1, CDC37, ANK1, CTDP1, RUMY4, PIEZO2, RBBP6, ANKRD31, CCDC27, MEFV, ALMS1, RUMY3, SHROOM2, C19orf18, HSP90B1, TCOF1, NCAPH2, DHX37, NOP2, LMOD2, WDR87, PCDHGC4, NPM3, RUMY1, AGGF1, PCLO, TMC1, BSN, RUMY2, UTS2R

Column: 41598_2017_5960_MOESM3_ESM.xlsx-Supplementary_Table_3-Unnamed_74
Caption: kinase substrates from PhosphoSitePlus6, we generated high, medium and low stringency consensus motifs for **3**  Supplementary Table 3
Genes (871): TMEM245, MYLK, MISP, CDKN2AIP, RAB11FIP1, FNBP1L, NXPE1, NOP53, C20orf202, ILF3, NAA35, TCF21, ARHGAP5, CGNL1, RNF19A, MUC5AC, PLEKHO1, GRK3, TSC2, PRRT4, PTH, ATRX, ARGLU1, UNC45B, ZNF763, CPEB1, RRP1B, TTC28, MYH14, AARD, RBMXL3, UFL1, EPOR, SIGLECL1, EPB41, H1-0, RPL38, WDR87, UBN1, AKIRIN2, SPIRE1, LILRB1, BTN2A1, PTPRZ1, CFAP54, USPL1, MAGEB16, NRDE2, EIF2B1, PPIG, RNF168, UTRN, KANSL1L, FRA10AC1, TENT5B, PHC3, ASXL2, ELOA, PTPN1, SAFB2, TFG, LBX1, DUSP2, FLT1, ARHGEF17, GTF3C1, LCOR, LY75, C19orf38, NAV1, MRPL52, SETD3, CRYBG3, LMTK2, CNDP1, PLA2G3, COBLL1, C5orf63, SPESP1, CRACD, SSH2, CFAP97, STARD9, QRICH2, APCDD1, LEMD2, CGN, ACIN1, PKM, IGLL1, CRTC2, QSER1, MYO15A, CPNE7, PRG4, NEFM, MUC4, GNL2, RASGRF2, HIPK3, MUC20, SFMBT1, RIPOR1, CXorf49, MTMR14, BAZ2B, NEFH, MRTO4, MSH6, MAGEA10, NAP1L3, DIP2C, ANKS6, PAGR1, RAD23B, CYLC1, ZDBF2, ROBO4, BASP1, CRX, HP1BP3, SNTA1, METTL22, SORBS1, MUC17, RTF1, JPH3, WWC1, UBQLN4, CHD1, CLEC4F, EMSY, HDHD2, DYNC1H1, VGF, FTCD, PCNX1, CCKBR, SRCAP, VCX, KLF12, SETD1B, WRNIP1, GCC2, HIVEP1, MAGI1, PACS1, RIMS3, NPM1, SLTM, PRRC2B, EVPL, TRAPPC14, NCOA3, NEK1, POU2F1, USP24, HIRA, MCL1, NFRKB, NHS, TACR1, KDF1, FBXO38, MYL9, RHOT1, RGS14, MYOF, DSPP, MUC5B, NRF1, MYO16, GRID2IP, VPS13C, EIF5B, ATOSA, DMRTC2, KDM1B, MARK1, NACA, THRAP3, PROSER2, PLPPR3, MCC, LIMCH1, AVPR1A, EPC1, OSMR, RBM17, NEUROD6, CABIN1, FEZF1, CLK3, HIF1A, SPARCL1, NCOR2, USP31, NUCKS1, EDRF1, RAB11FIP5, VCX2, MAML2, SHTN1, LPIN1, IL4R, GGN, SHANK1, ARHGAP26, DLC1, KMT2D, BOP1, TTBK1, HDAC5, TOP2A, GALNT16, CAMTA2, RBM20, MUC3A, PIKFYVE, GRIN2A, RNF17, GOLGA8A, KCNE1, BRDT, FGF12, GDF2, MAGEB6B, ANLN, AP4E1, HAUS4, KIAA1210, SRSF4, PNN, REV3L, ZFC3H1, PLPP2, ZSWIM5, TLX2, IRS1, BICRA, CAMK1G, NAV3, MFF, PPP1R2C, SLC4A2, ZNF532, SZT2, DISP2, SPEN, AOC1, ARHGEF5, NFIB, BPTF, CREBBP, MAP1S, TNRC6A, SRF, OBSCN, BCAR3, ENTPD4, RMP64, CEP72, NUP58, GATA5, ZNF469, RALY, UBIAD1, FMN1, ATR, AFF1, SPRED1, AKNA, C8orf89, RIMS2, ZNF618, FERMT2, RSRC2, PHLDB2, LRIT1, FURIN, FMN2, TRIM22, CACNA1B, ZNF169, MLLT6, NDEL1, MAGEB6, MRC1, PPP1R12A, CD248, PCDHA3, CHKB, DDHD1, NOP56, RGS10, SYNE1, VCY, KIAA1549L, JAKMIP2, ZC3HAV1, CCNL2, FRYL, TMEM200C, BEGAIN, MAST4, RFC1, RPP21, ZNF185, TOMM40, MYC, ZNF335, ATG9B, BRCA2, TNS4, MAP7, SLC10A3, ALPK3, PERM1, SCN11A, DKC1, CEBPB, ATP2C1, MTNAP1, ERN1, SNRNP48, NCCRP1, KIF3A, SHROOM3, TTPAL, SETBP1, TEKT1, DNTTIP2, SRP14, SIK3, ZC3H13, ARHGAP21, ABL1, H1-1, PLXNC1, MCUR1, NKX6-3, DUOX1, OR9Q2, SCUBE1, BUD13, FCHSD2, SCG2, DENND1C, ANKRD50, MTDH, DOP1B, REEP3, ZZEF1, MUC16, RCAN2, MMP14, MEX3B, MAPKBP1, RHBDL1, FGR, BNC2, MAP3K6, DCP1A, PPRC1, BMAL2, PKP1, EVL, SIM1, ZNF326, CIRSR, NKAPL, ESF1, RIC3, A2M, MFN1, PPP1R15B, UBL7, MORC2, C2orf15, WAPL, RAI1, EXD1, RYR3, LRP1, AP3B2, KDM3B, AIDA, RBM39, CYGB, RIMS4, SGSM1, AFDN, SGCE, NRXN3, MAP1B, SEC63, PLCB3, SH3PXD2A, GTF2E2, TCF7L1, RYR1, CELSR3, TACC2, NT5C1B, FCHO2, TCOF1, GCC1, MAML3, MTOR, SPAG17, STK11IP, HERC2, VSX1, TAB3, SMTNL2, HELT, PCLO, SOBP, RBM27, DGKI, PRICKLE1, ERI1, KIAA1671, RPRD2, RB1CC1, PHF13, ADGRE1, MAP2, FRMD4A, ARFGEF3, NELFA, IL16, TEDC2, ARAP3, MGA, RBMX2, NSD1, USP7, RYR2, ZMYM6, PCF11, KCNH7, PRRC2C, SAMD9, MYH11, COG5, TTF1, N4BP3, SUN1, ARID1B, C15orf62, MYNN, GAB1, NTHL1, SLC7A4, SORBS2, PCM1, TNS3, WIZ, GTF3A, TRNT1, DAB2IP, CENPF, RALGAPA1, PLCE1, NFKB2, CXADR, LIN54, ZNF608, SHANK3, C9orf43, KIAA1755, TMEM161A, WDR11, TRAF3IP2, ATOH8, LRFN3, HDLBP, LILRA1, USP4, ANKRD34B, CPNE2, PRPF38A, FARP2, NEXMIF, RPS6KL1, R3HDM1, PCSK5, PARD3B, REM2, CCL21, PUM3, CBLN4, PHACTR3, EP400, UGT2B15, SIPA1L1, DUOX2, GPRIN3, LILRA2, SRSF8, NPHS2, SON, CHML, ACAP3, SRSF12, BOC, CNST, FANCM, WASHC2C, FRY, SRGAP3, PHF1, CBX2, TBC1D4, EXOSC5, CARMIL1, SCN7A, PCDHAC1, ZCCHC10, CCDC159, PPP1R1A, IRS4, CASP3, HTR1F, PHF3, LMOD2, MUC3B, FOXB1, LAT, RBM15, LILRB5, PDCD11, CEP350, CREB3L4, PDLIM3, IGFBP3, ARHGAP27, C1orf174, PALB2, ANAPC7, SRRM4, ABI3BP, SALL3, ZBTB35, APOA5, CHD2, TNRC18, TLE3, SLX4IP, IL17RE, FAM135A, MRM1, CMTM8, TNF, CNTRL, GNE, E2F2, BNIP5, CEP170, SPEM2, DOCK11, RNPS1, TTN, IGF1R, GFY, TG, SHCBP1L, CEP57L1, SMARCA2, DENND4A, PCIF1, CEP295NL, ZBTB22, WNT4, GDF5, APCDD1L, E2F8, ANKRD17, RNF182, ARHGAP44, TLK1, AUTS2, SSH1, ZNF827, SNRK, MROH7, RSRP1, FAT4, CCDC68, PLEKHM2, TCEA3, MUC2, CACNA1H, VWA5A, PSD, CYLC2, BCLAF1, DMTN, NRIP1, HNF4A, RPGRIP1L, ADAM32, HOXA10, TMCC2, ANK1, SPPL2B, RC3H1, CDK12, HDGFL2, RAB26, VCX3A, VASN, RTEL1, REST, UBR4, PLEKHH2, FOXA1, KLHL40, PROB1, MED12, PROM1, TRPM7, SYT16, DCSTAMP, LILRA3, RAPH1, RGS22, SYT2, CYP26C1, SMAP2, DMRT3, BLTP1, MAP7D2, NKAPD1, CCNT2, GLCCI1, AP1G2, NYAP2, SPATC1, NT5C1B-RDH14, MAP1A, CCDC9B, GRM6, ENKD1, FAM186B, FAM217B, PPP1R13B, BRPF3, FAM216A, CCN2, TMC2, KDM6B, ASH1L, SORCS2, CIC, DSP, PUDP, IQSEC2, FOXN3, EHBP1, SMAP1, BSN, SLCO6A1, ANO8, DENND4B, SRRM5, HCFC2, CRYBB2, RGL3, CACNB1, ARHGEF12, BSX, ACBD5, WNK1, STAT2, DDAH1, SOCS1, DNAI1, BAZ2A, CTCF, CTTNBP2, ROR2, PHF24, ING4, NR2F6, FIGLA, ZNF518B, BRAT1, HDAC7, SRRM2, OSER1, ARHGAP29, SCAF11, CNOT12, ADAMTS17, TMCC1, MAPT, TSHZ3, AMMECR1, LRRFIP1, SLC20A1, POLR1G, ZNF69, FCRL2, AP2S1, PRDM6, DTL, TNFRSF14, PPP4R4, FAM217A, PRMT3, DDOST, ANKRD11, PLEC, IFT81, NPAP1, AHNAK2, FMNL1, ESR1, NINL, NCBP3, EDNRB, PARP12, CNTNAP5, E2F7, CCAR1, CEACAM1, FAM161A, SCN1A, MDM4, MPST, SLC16A7, MXRA5, TBCK, ZMYND15, VCX3B, CACNB4, REPS1, GRID1, PHIP, TRPS1, ABCC11, UTP3, WDFY3, SETX, TOP2B, LUZP4, PARP4, MINDY4, HLA-DPB1, BRD2, RFX4, LRRIQ4, REXO1, SLC7A3, DARS2, RASAL2, WWP1, AFAP1, CPLANE2, CASP8AP2, ARHGEF26, ZFHX3, ZNF598, HMGXB4, PPP4R2, GOLGA3, NUP214, BHLHE40, DDX23, ARHGEF2, DCAF4, DCAF1, CD96, PDZD9, SPEF2, RADIL, GPR82, ING1, CWC22, AIM2, TAP2, PLCH1, CMYA5, TDRD1, MB21D2, POU6F2, AKAP9, NUDCD1, PEX5L, CEP164, GLI1, FAM133A, WASF2, SLC18A1, CHAT, TMPRSS13, FAM193A, CENPC, GZMK, NAV2, EIF2AK3, LILRA4, ZNF778, GPRIN1, SLC25A12, SCUBE3, MTUS1, CUL5, ERCC4, MAST1, DCAF5, MICALL1, CFAP47, PKP4, POLA2, BRF1, FEN1, RSRC1, AKAP10, SYNE2, DBT, FNIP1, BRPF1, WDR76, KCNQ5, BCAS3, AFF3, RASAL3, ARFGEF1, TMC8, CEP170B, SCN3A, DCDC1, LRIF1, RERE, CRTAM, GPATCH8, ANO7, PNISR, VNN2, FOXJ3, PRRC2A, SLC2A4RG, MYH9, SAMHD1, TIAM1, DNHD1, TTC7A, FAM124A, WWC3, ADGRG4, ITPR3, CHMP2B, PRP4K, MGARP, C8orf48, FAM13B, UBAP2L, RBM14, CAGE1, ZHX3, RASGRP3, TMEM102, SRSF6, MBD5, SPAG9, CDH23, PDE4DIP, FOXF2

Column: 41598_2017_5960_MOESM3_ESM.xlsx-Supplementary_Table_3-Unnamed_76
Caption: kinase substrates from PhosphoSitePlus6, we generated high, medium and low stringency consensus motifs for **3**  Supplementary Table 3
Genes (31): SRSF2, LLGL2, EZR, STT3B, SEMA4B, RBM25, MAP2K1, RDX, SNRNP27, UBR5, MAP2K2, DIDO1, LLGL1, HMMR, MC3R, MTCL1, LEMD3, SRSF6, USP51, HECTD1, HOATZ, PTK2B, CCAR1, VPS13D, ACTR10, MSN, FAM13A, ASTN1, PHLPP2, SRRM4, TAS2R1

Column: 41598_2017_5960_MOESM3_ESM.xlsx-Supplementary_Table_3-Unnamed_78
Caption: kinase substrates from PhosphoSitePlus6, we generated high, medium and low stringency consensus motifs for **3**  Supplementary Table 3
Genes (9): PRKDC, CSF1R, MLLT10, IQCB1, ELFN2, KIT, ETV1, HMGCS2, FAM135A

Column: 41598_2017_5960_MOESM3_ESM.xlsx-Supplementary_Table_3-Unnamed_81
Caption: kinase substrates from PhosphoSitePlus6, we generated high, medium and low stringency consensus motifs for **3**  Supplementary Table 3
Genes (8): BMP2, MYL9, MYL12B, PPCS, MYL12A, DAPK1, CDKN2AIP, ANKRD30B
